Paper: PMC8427949
Gene lists read by software from the paper's tables and supplementary files (Rummagene). Names were converted to human gene symbols, whatever the organism studied; row order is not kept.

Column: 12915_2021_1127_MOESM22_ESM.xlsx-sheet1-Unnamed_7; 12915_2021_1127_MOESM17_ESM.xlsx-Sheet1-Table_S10_Summary_of_candidate_genes_for_wool_traits_and_live_weight_in_Merino_sheepa
Caption: based on the known biology [106, 107]. The details are described in Additional file **22**  Additional file 22: Table S13. Phenome-wide association study (PheWAS) results for six candidate genes in humans
Genes (6): GHR CSRP2 SPHK1 PPP1R27 EEF1A2 PTPN1

Column: 12915_2021_1127_MOESM9_ESM.xlsx-Up-regulated_motif-Table_S5_Motif_enrichment_analysis_for_promoters_of_upregulated_and_downregulated_stage-specific_genes
Caption: of transcription start sites, TSS of upregulated and downregulated stage-specific PCGs separately. We detected 2**9**  Additional file 9: Table S5. Motif enrichment analysis for promoters of upregulated and downregulated stage-specific genes
Genes (142): GABPA HES5 PLAG1 NFKB1 FOXP2 RFX3 TFAP2B ASCL1 EOMES TEAD3 EGR4 ZNF423 RBPJ FOXL1 IRF3 GLIS3 ZEB1 CTCF MTF1 SP1 E2F4 SCRT1 STAT3 CREB3L2 LEF1 ESRRA HNF4A BCL6B FOXO6 PKNOX1 TEAD1 FOXI1 ZBTB7B TFAP2A ONECUT1 MXI1 PPARG RXRA RXRG STAT4 SOX11 FOXD3 SMAD3 ZNF740 NFATC2 CTCFL FOXO3 VDR REST SOX5 RFX2 E2F8 AR FOSL1 FOXG1 DDIT3 FOSL2 KLF9 TBX20 THRB ZBTB7A RARA ZIC1 TFAP2C IRF2 GATA6 HNF4G SPDEF PRDM1 MYOG PLAGL1 SOX17 NR3C1 ZNF713 GATA1 SP4 FOXA1 FOS DBX1 MYC IRF8 EWSR1 NKX2-5 MYCN RELA SP3 IRF1 FOXA2 SNAI2 RELB RUNX2 RXRB TCF12 ZIC4 GLIS1 RREB1 GATA4 ZIC3 MYOD1 KLF7 NFAT5 MAX PPARA EGR2 TCF7L2 ONECUT2 MYF6 NFKB2 FOXJ3 TCF3 NFIB KLF4 TFDP1 KLF5 SRF EGR3 TCF21 FOXJ2 E2F6 FOXO1 ELF3 PITX3 SP2 REL SMAD4 FOXJ1 RFX5 NRF1 EGR1 TCF4 CREB3L1 RUNX3 FOXP1 SOX9 SOX10 FOXK1 E2F7 BCL6 NR2F2 HINFP NFATC1 SMAD2

Column: 12915_2021_1127_MOESM9_ESM.xlsx-Down-regulated_motif-Table_S5_Motif_enrichment_analysis_for_promoters_of_downregulated_stage-specific_genes
Genes (159): RBPJ ZEB1 ASCL1 HOXC5 ESRRA REST SP3 E2F2 ZBTB7A KLF1 BATF NFATC3 BCL6B E2F4 HNF4G GABPA SPIC HNF4A EGR1 ALX1 SRF FOXJ3 HNF1A HOXC9 OTX2 SP2 VSX1 ZNF24 PLAG1 ELF3 REL E2F3 KLF5 ZNF740 CTCFL CTCF HBP1 RUNX1 SOX15 PITX3 LHX5 MEIS2 LHX3 TFAP2A TFAP2C PROP1 HNF1B MYOD1 TEAD1 RREB1 RARA JUN KLF9 HOXC13 NFAT5 SMAD4 VDR E2F8 BCL6 DBX1 TP53 LHX1 EGR4 STAT3 TCF21 SOX11 FOXL1 FOXO3 NKX2-2 POU6F1 KLF7 TLX2 ZIC4 MYF6 SMAD3 NR2F1 HINFP ZIC3 SPI1 SOX17 EGR3 LHX9 PRDM1 FOXA2 E2F6 PBX3 NR2F2 IRF3 MAX PITX1 RELB IRF1 ZNF423 HOXC6 HOXD12 HOXC12 TFDP1 SP4 HOXD13 MAF SPDEF GATA1 ONECUT2 FOXJ1 FOXK1 TBX15 E2F7 MEIS3 OTP ONECUT1 SOX5 ELK1 PITX2 TFAP2B GLIS3 IRX6 MYOG SOX8 POU3F4 SOX9 NKX3-1 MTF1 ESR2 ZNF410 MYC GCM1 TCF12 TBX20 NRF1 IRF4 ZBTB3 GATA6 LMX1B PLAGL1 LMX1A ETV6 NKX2-5 ELK4 MEIS1 GATA4 EGR2 NFATC1 NFATC2 NR2E1 NFKB1 CDX1 DMRT3 NR2C2 SP1 SOX10 CEBPG EWSR1 NFKB2 DDIT3 ZIC1 KLF4 CDX2 STAT4 FOXG1
